Gene lists read by software from the paper's tables and supplementary files (Rummagene). Names were converted to human gene symbols, whatever the organism studied; row order is not kept.

Genes (5): ALKBH1 ALKBH4 ALKBH5 FTO PCIF1
Column: bi2c00134.nxml--adenine_in_DNA
Caption: via oxidative dealkylation, including in some cases direct demethylation.28−31 Focusing on the m6dA substrates (**Table 1**)  Examples of Mammalian MTases and Demethylases Tested for DNA m6dA ActivityMettL3–14MettL4PCIF1FTOALKBH1ALKBH4ALKBH5

Paper: PMC9178792
